Paper: PMC11757107
Gene lists read by software from the paper's tables and supplementary files (Rummagene). Names were converted to human gene symbols, whatever the organism studied; row order is not kept.

Column: Table3.xlsx-Sheet1-GeneName
Genes (157): ALOX12B, ALPK2, AMY1A, ANK2, ANKHD1, ANXA1, ANXA2, APOE, ARHGDIB, ATOH1, AZGP1, C18orf63, C1orf87, CA1, CA6, CACNA1E, CAPG, CAPZB, CASP14, CDSN, CEP350, CFL1, CHD2, CLIC1, COL14A1, COL1A1, CSTA, CUL4A, CUX2, CXCR4, DCD, DEFA1B, DENND1A, DHX33, DISC1, DNAH7, DSC3, DSG1, DSP, DST, EPB41L2, EPS15L1, ETFA, FAH, FAM120B, FCGR1A, FGD3, FGD6, FLG, FLG2, GGCT, GIP, GSDMA, H1-5, H2BC18, H3-3B, HBD, HNRNPA1L3, HNRNPA2B1, HP, HPS5, HSF5, HSPA1L, HTRA2, ITGA5, ITGB1, KPLCE, KPRP, KRT17, KRT23, KRT31, KRT36, KRT39, KRT4, KRT77, KRT80, KRT81, KRT82, LCK, LCN1, LRCH4, LYZ, MDH1, MDH2, METTL24, MYCT1, NPM1, OSBPL9, PARK7, PC, PGAM1, PIP, PKDREJ, PLBD1, PRDX1, PRDX2, PSAT1, PSMA5, PSMB6, PTCHD3, PTPRJ, PTX3, QSOX1, RAB10, RAC3, RAPGEF6, RB1, REXO5, RNASE4, RPL15, RPL18, RPL19, RPL23A, RPS2, RPS8, RRBP1, RSF1, RTF1, S100A8, S100A9, SBSN, SERPINA12, SERPINB12, SERPINB3, SERPINB7, SLC25A23, SLPI, SMARCA5, SMARCC1, SMARCC2, SMG6, SMIM7, SPATA7, SPTBN1, SPTLC3, ST8SIA1, SYNE1, TAGLN2, TESK1, TGM1, TGM3, TLN2, TMOD3, TPI1, TPM4, TRANK1, TUBA1C, UBR2, USP1, VIM, YWHAZ, ZC3H4, ZFYVE27, ZMIZ2, ZNF483, ZNF592, ZSWIM8
